Source: Rummagene, which extracts columns of genes from supplementary tables. Genes are given as human symbols even where the study used another organism, and not in the table's order.

Genes (10): NFKB1, STAT1, SELP, CTSG, SOD1, TEAD1, NCF2, ALOX5, IRAK3, ITGB2
Column: v1.xml-Table_2-Unnamed_0

Paper: PMC2771723
